Paper: PMC8562517
Source: Rummagene, which extracts columns of genes from supplementary tables. Genes are given as human symbols even where the study used another organism, and not in the table's order.

Column: rmdopen-2021-001824supp001.xlsx-Feuil1-Unnamed_0
Genes (52): ADA2, AIM2, CARD14, CASP1, CASP8, CIITA, ELANE, GSDMD, IL10, IL10RA, IL10RB, IL1RN, IL36RN, LPIN2, MDFIC, MEFV, MVK, NAIP, NCSTN, NLRC3, NLRC4, NLRC5, NLRP1, NLRP10, NLRP11, NLRP12, NLRP13, NLRP14, NLRP2, NLRP3, NLRP4, NLRP5, NLRP6, NLRP7, NLRP8, NLRP9, NLRX1, PLCG2, POMP, PSENEN, PSMA3, PSMB4, PSMB8, PSMB9, PSTPIP1, RBCK1, SCAF11, SH3BP2, SLC29A3, TNFRSF11A, TNFRSF1A, TNFRSF9
